Gene lists read by software from the paper's tables and supplementary files (Rummagene). Names were converted to human gene symbols, whatever the organism studied; row order is not kept.

Genes (668): ABL1, ACD, ACLY, ACO1, ACO2, ACTN1, ACTN3, ACTR2, ACTR3, AGGF1, AGL, AIMP2, AKT1, ALDOA, ALDOB, ALDOC, AMOT, ANG, ANGPT1, ANGPT2, ANGPTL4, ANPEP, APAF1, APEX1, APEX2, AREG, ARF6, ARHGDIA, ARHGEF7, ARRDC3, ASB1, ATM, ATP5F1A, ATP5F1B, ATP5F1C, ATP5MC1, ATP5MC2, ATP5MC3, ATP5ME, ATP5MF, ATP5MG, ATP5PB, ATP5PD, ATP5PF, ATP5PO, ATR, ATRIP, ATRX, ATXN3, AURKB, BAD, BAIAP2, BAK1, BARD1, BAX, BBC3, BCAR1, BCL2, BCL2A1, BCL2L1, BCL2L10, BCL2L2, BCR, BID, BIK, BIRC5, BLM, BMI1, BMP2, BNIP3, BNIP3L, BOK, BPGM, BRCA1, BRCA2, BRIP1, BTG1, BTG2, CAPN1, CAPN2, CASP1, CASP10, CASP14, CASP2, CASP3, CASP4, CASP5, CASP6, CASP7, CASP8, CASP9, CAV1, CBX3, CCL15, CCL2, CCNB1, CCNB2, CCND1, CCNE1, CCNF, CCNG1, CCNH, CCNO, CD82, CDC16, CDC20, CDC25A, CDC25C, CDC42, CDC6, CDH1, CDK1, CDK2, CDK4, CDK6, CDK7, CDKN1A, CDKN2A, CDKN2B, CDKN2D, CDKN3, CFL1, CFLAR, CHD4, CHEK1, CHEK2, CHUK, CIB1, COL4A3, COX4I1, COX5A, COX5B, COX6A1, COX6A2, COX6B1, COX6C, COX7A2, COX7A2L, COX7B, COX8A, COXFA4, CRADD, CRK, CRY1, CS, CSF1, CSF3, CSNK2A2, CST7, CTNNB1, CTSB, CTSK, CTSL, CTTN, CXCL11, CXCL12, CXCL13, CXCL14, CXCL3, CXCL5, CXCL6, CXCL9, CXCR4, CYB561D1, CYC1, DAPK1, DAXX, DCLRE1C, DDB1, DDB2, DEDD, DEDD2, DIAPH1, DKC1, DLAT, DLD, DLST, DMC1, DNAJB1, DNMT1, DPP4, E2F1, E2F3, EDIL3, EDN1, EGF, EGFR, EGR1, ELK1, EME1, ENAH, ENO1, ENO2, ENO3, ERBB2, ERCC1, ERCC2, ERCC3, ERCC4, ERCC5, ERCC6, ERCC8, EREG, ESR1, ETS1, ETS2, ETV4, EWSR1, EXO1, EZR, F3, FADD, FANCA, FANCD2, FANCG, FAP, FAS, FASLG, FBP1, FBP2, FEN1, FGF1, FGF2, FH, FHIT, FLT1, FOS, FOXD3, FOXO3, FST, G6PC1, G6PC3, G6PD, GADD45A, GADD45B, GADD45G, GALM, GAR1, GBE1, GCK, GPI, GSK3A, GSK3B, GYS1, GYS2, H2AX, H6PD, HDAC1, HDAC2, HDAC3, HDAC4, HDAC5, HDAC6, HDAC7, HGF, HIC1, HIF1A, HK2, HK3, HRAS, HRK, HSPA1A, HSPA1B, HSPA1L, HTATIP2, HUS1, ICAM1, ICAM3, IDH1, IDH2, IDH3A, IDH3B, IDH3G, IFNG, IGF1, IGF1R, IGF2R, IGFBP2, IGFBP7, IKBKE, IL10, IL13, IL15, IL6, IL7, ILK, ITGA4, ITGAM, ITGB1, ITGB2, ITGB3, JAG1, JAK2, JUN, JUNB, JUND, KAT2B, KAT5, KDR, KISS1, KIT, KITLG, KRAS, LIG1, LIG3, LIG4, LIMK1, LTA, LTB, MAD1L1, MAPK1, MCL1, MCM2, MCM3, MCM4, MCM5, MDC1, MDH1, MDH1B, MDH2, MDM2, MDM4, MEN1, MET, METAP2, MGMT, MIF, MLH1, MLH3, MMP1, MMP10, MMP11, MMP12, MMP13, MMP14, MMP2, MMP3, MMP7, MMP9, MMS19, MPG, MSH2, MSH3, MSH4, MSH5, MSH6, MSN, MTA1, MUS81, MUTYH, MYB, MYC, MYCL, MYCN, MYH10, MYH9, MYL9, MYLK, MYOD1, NAP1L1, NBN, NCOA1, NCOA3, NCOA6, NDUFA1, NDUFA10, NDUFA11, NDUFA2, NDUFA3, NDUFA5, NDUFA6, NDUFA8, NDUFAB1, NDUFB10, NDUFB2, NDUFB3, NDUFB4, NDUFB5, NDUFB6, NDUFB7, NDUFB8, NDUFB9, NDUFC1, NDUFC2, NDUFS1, NDUFS2, NDUFS3, NDUFS4, NDUFS5, NDUFS6, NDUFS7, NDUFS8, NDUFV1, NDUFV2, NDUFV3, NEIL1, NEIL2, NEIL3, NF1, NF2, NFKB1, NFKB2, NFKBIA, NFKBIB, NFKBIE, NFKBIZ, NGF, NGFR, NHP2, NME4, NOD1, NOP10, NOS3, NPM1, NR4A3, NRAS, NRG1, NRP1, NRP2, NTHL1, OGDH, OGG1, PAK1, PAK4, PARP1, PARP2, PARP3, PAX8, PC, PCK1, PCK2, PCNA, PDHA1, PDHB, PDK1, PDK2, PDK3, PDK4, PDP2, PDPR, PEA15, PECAM1, PF4, PFKL, PFN1, PGF, PGK1, PGK2, PGLS, PGM1, PGM2, PGM3, PHKA1, PHKB, PHKG1, PHKG2, PIDD1, PIF1, PIGF, PIK3C2A, PIK3CA, PINX1, PKLR, PLAUR, PLCG1, PLD1, PLK1, PMAIP1, PML, PMS1, PMS2, PNKP, POLB, POLD3, POLL, POT1, PPA1, PPARG, PPARGC1B, PPBP, PPP2R1A, PPP2R1B, PRC1, PRKCA, PRKCB, PRKDC, PROK2, PRPS1, PRPS1L1, PRPS2, PTEN, PTGES3, PTK2, PTK2B, PTN, PTPN1, PTTG1, PXN, PYCARD, PYGL, PYGM, RAC1, RAC2, RAD1, RAD17, RAD18, RAD21, RAD23A, RAD23B, RAD50, RAD51, RAD51B, RAD51C, RAD51D, RAD52, RAD54L, RAD9A, RAF1, RAP1A, RARA, RASA1, RASSF1, RB1, RBBP8, RBKS, RBL2, RDX, REL, RELA, RELB, RET, REV1, RFC1, RHO, RHOA, RHOB, RHOC, RIPK2, RND3, RNF168, RNF8, ROCK1, RORB, ROS1, RPA1, RPA3, RPE, RPIA, RTEL1, RUNX1, RUNX3, S100A4, SART1, SDHA, SDHB, SDHC, SDHD, SERPINB5, SERPINE1, SERPINF1, SH3PXD2A, SIRT1, SLC25A25, SLK, SLX4, SMAD2, SMAD3, SMAD4, SMC1A, SMG6, SMUG1, SNAI1, SNAI2, SNAI3, SOCS3, SP1, SPHK1, SRC, SSB, STAT1, STAT3, STK11, STMN1, SUCLA2, SUCLG1, SUCLG2, SUMO1, SVIL, TADA3, TALDO1, TBK1, TCF20, TCF3, TDG, TEP1, TERF1, TERF2, TERF2IP, TERT, TGFB1, TIMP1, TIMP2, TINF2, TKT, TLN1, TNF, TNFRSF10A, TNFRSF10B, TNFRSF10C, TNFRSF10D, TNFRSF1A, TNFRSF1B, TNFRSF21, TNFSF4, TNFSF8, TNKS, TNKS2, TOP2A, TOPBP1, TP53, TP53AIP1, TP53BP2, TP63, TP73, TPI1, TRADD, TRAF1, TRAF2, TSC1, TWIST1, TWIST2, TYMP, UGP2, UNG, UQCR11, UQCRC1, UQCRC2, UQCRFS1, UQCRH, UQCRQ, VASP, VCL, VEGFA, VEGFB, VEGFC, VEGFD, VHL, VIM, WASF1, WASF2, WASL, WEE1, WIPF1, WRAP53, WT1, WWOX, XAB2, XPA, XPC, XRCC1, XRCC2, XRCC3, XRCC4, XRCC5, XRCC6, ZEB1, ZEB2, ZHX2
Column: 41598_2021_84787_MOESM1_ESM.xlsx-AML-Supplemental_Table_1_Univariate_analysis_of_cancer_hallmark_genes_across_26_types_of_cancer_AML; 41598_2021_84787_MOESM1_ESM.xlsx-Bladder-Supplemental_Table_1_Univariate_analysis_of_cancer_hallmark_genes_across_26_types_of_cancer_Bladder; 41598_2021_84787_MOESM1_ESM.xlsx-Breast-Supplemental_Table_1_Univariate_analysis_of_cancer_hallmark_genes_across_26_types_of_cancer_Breast; 41598_2021_84787_MOESM1_ESM.xlsx-Cervical-Supplemental_Table_1_Univariate_analysis_of_cancer_hallmark_genes_across_26_types_of_cancer_Cervical; 41598_2021_84787_MOESM1_ESM.xlsx-Colon-Supplemental_Table_1_Univariate_analysis_of_cancer_hallmark_genes_across_26_types_of_cancer_Colon; and 21 more
Caption: analysis across 26 types of cancer for each gene are listed in Supplemental Table **S1**  Supplementary Information 1

Paper: PMC7961001
